Paper: PMC6384931
Gene lists read by software from the paper's tables and supplementary files (Rummagene). Names were converted to human gene symbols, whatever the organism studied; row order is not kept.

Column: molecules-24-00574.nxml--Gene
Caption: expression assays (Applied Biosystems, Foster City, CA, USA) containing gene specific primers and probes (**Table 2**)  TaqMan gene expression assays used for gene expression studies of NHEK by qPCRIVLTGM1SMAD2SMAD3TGFB1TGFB1R
Genes (6): PPIA UBC TBP FLG KRT10 KRT1

Column: molecules-24-00574.nxml--Gene_1
Genes (5): SMAD3 SMAD2 TGFB1 IVL TGM1
